Paper: PMC6318281
Source: Rummagene, which extracts columns of genes from supplementary tables. Genes are given as human symbols even where the study used another organism, and not in the table's order.

Column: 41422_2018_117_MOESM2_ESM.xlsx-工作表1-Unnamed_4
Caption: comparing to the m6A and m6A + m6Am categories (Fig. 1i; Supplementary information, Table **S1**)  Supplementary information, Table S1
Genes (180): CSNK1A1 TFAP2A RGL2 ZNF883 TLE1 HERC4 FZD3 KIF5B H3C10 MAML2 GEN1 CAPZA1 TBX20 REPIN1 GOLGA4 H2AC13 CRK TSSC4 H2BC12 SPMIP4 KCNJ2 HOXA11 TTC3 DARS2 MAPKAPK5 WBP2NL USP1 UPF1 IBTK PRPF31 H3C6 TRPC1 BCL7C CALU LDB3 LEKR1 PLAC8L1 ANK3 OSBPL11 SARM1 ZBTB10 NT5DC3 EPHA4 CDK3 ALX1 RALY GSK3B SLC26A4 VMP1 SLC13A4 PCDH9 NPB CHD1 TMEM8B TUBGCP2 LTB4R CERT1 CARD8 EFR3A GABPA CCNI ELF1 CAB39 FIGNL1 ALG6 YWHAQ NEIL1 H4C9 FLOT2 GINS3 LRP2BP SDC2 PRSS16 ATP2A1 SPRY2 NOVA1 ZNF432 GJD3 GPN3 METTL13 BAZ1A JPH3 RNF40 RANBP1 SLC20A2 SAYSD1 GMPR AAK1 SLC16A14 FOXD2 NR2F1 PROX1 MRPL49 TAF6 ZSCAN22 ATP2B1 MICAL1 WDR53 TMEM65 GULP1 DLL1 ESCO1 GSKIP PPIP5K2 BTG1 CHEK1 LCOR SLITRK3 TMT1A PKN2 DCAF16 PGBD3 CAMK2N1 ZKSCAN5 CUL4B SCIMP PTCH1 SAMD15 MRPL14 PASK HK2 DHX32 PCDH19 MRPS11 ETS2 SCAMP1 MKKS METTL6 RASEF THOC6 MORC3 TIMM21 GPC6 ADAMTS1 RAVER1 SLC12A2 NASP H2AC17 HNRNPU MTPN AMOT PYGO2 UBE4B ITPA MBNL1 LRP1B TRUB2 NRDC AK3 UAP1 SRA1 ROBO2 SYTL5 RC3H1 RPRD2 PRR15 NR2F2 ARHGEF11 UNC79 PDE4DIP MSL2 KLF7 POU3F2 PPP1R3E PEX12 HADH EXOC5 HMGXB3 ZNF843 SOX2 SDCBP KANK1 ZNF654 SEMA6A MIA2 CPEB4 DUSP12 DDX11 GLCE CCDC97
